Paper: PMC8380539
Source: Rummagene, which extracts columns of genes from supplementary tables. Genes are given as human symbols even where the study used another organism, and not in the table's order.

Column: 41366_2021_Article_867.nxml--Gene
Caption: A total of **1**  Genetic polymorphisms associated with obesity retrieved from the 59 included studiesABCA1ACEADIPOQADRB2ADRB3AGTAPLNAPOA2APOA5ARAP1ASAH1BDNFCD36ENPP1EXT2FTOGCGCKRGNB3GNPDA2IGF2BP2IL-6LEPLEPRLOC284260, RIT2LPLMC4RMMP-1MMP-12MMP-3MMP-7MTHFD1MTHFRNOS3PPARGPRDM16PROX1PTGS1RETNSTAT4TCF7L2TCN2TFAP2BTMEM18TP53UCP1UCP2USP37VDR
Genes (47): ABCA1, ACE, ADIPOQ, ADRB2, ADRB3, AGT, APLN, APOA2, APOA5, ARAP1, ASAH1, BDNF, CD36, ENPP1, EXT2, FTO, GC, GCKR, GNB3, GNPDA2, IGF2BP2, IL6, LEP, LEPR, LPL, MC4R, MMP12, MMP3, MMP7, MTHFD1, MTHFR, NOS3, PPARG, PRDM16, PROX1, PTGS1, RETN, STAT4, TCF7L2, TCN2, TFAP2B, TMEM18, TP53, UCP1, UCP2, USP37, VDR
